Gene lists read by software from the paper's tables and supplementary files (Rummagene). Names were converted to human gene symbols, whatever the organism studied; row order is not kept.

Genes (17): AKT1 CAMK2A CAMK2B CAMK2D CAMK2G CDK1 MAPK10 MAPK13 MAPK3 PAK1 PKN1 PLK1 PRKAA1 PRKAA2 PRKACA PRKACB PRKCB
Column: 41598_2017_4015_MOESM6_ESM.xls-KEA_Output-Node_Name
Caption: significant enrichment of substrates for ribosomal protein S6 kinase (RSK2) (Fig. 4C; Supplementary Table **S5**)  Supplementary Table 5

Paper: PMC5479788
